Gene lists read by software from the paper's tables and supplementary files (Rummagene). Names were converted to human gene symbols, whatever the organism studied; row order is not kept.

Genes (17): ACKR3 CCR1 CCR10 CCR2 CCR3 CCR4 CCR5 CCR6 CCR7 CCR9 CX3CR1 CXCR1 CXCR2 CXCR3 CXCR4 CXCR5 PITPNM3
Column: fimmu-06-00012.nxml--Chemokine_receptor
Caption: directs its metastasis to the organs in which the corresponding chemokine ligand is secreted (**1**)  Human chemokine receptors and related metastasesCXCR1CXCR2CXCR3CXCR4CXCR5CCR1CCR2CCR3CCR4CCR5CCR6CCR7CCR9CCR10CX3CR1ACKR3ACKR6

Paper: PMC4311683
